Paper: PMC11703057
Source: Rummagene, which extracts columns of genes from supplementary tables. Genes are given as human symbols even where the study used another organism, and not in the table's order.

Column: pone.0314973.s008.pdf-3-Gene_NamePrimer_Sequence
Genes (8): VIPAS39 RNF20 UBE4A ERCC6 PRDM4 ENOX2 GAPDH SCLY
